Paper: PMC9540806
Source: Rummagene, which extracts columns of genes from supplementary tables. Genes are given as human symbols even where the study used another organism, and not in the table's order.

Column: BJH-198-729-s001.docx-1-Upregulated_in_CR_compared_with_PD_death
Caption: mixed responders [MR], n = 2; and progressive disease/death [PD], n = 6; Table **S1**  Appendix S1  Click here for additional data file
Genes (49): ADAMTS13, AMBP, ANGPT1, APOM, BCAN, C1QTNF1, CCL11, CCL17, CCL5, CD207, CNDP1, CNTN1, CR2, CRH, CRISP2, DNER, DRAXIN, F11, FAM3B, GAL, GALNT10, GCG, HSD11B1, IGFBP3, IL17D, KIT, KLK6, LEP, MBL2, MFAP5, NCAM1, NCAN, NTRK2, NTRK3, PAM, PFKM, PON3, PVALB, SAA4, SCGB3A1, SERPINA5, TAFA5, THPO, TIMP4, TNR, TSHB, TUBGCP5, VWC2, WNT9A

Column: BJH-198-729-s001.docx-1-Downregulated_in_CR_compared_with_PD_death_1
Caption: mixed responders [MR], n = 2; and progressive disease/death [PD], n = 6; Table **S1**  Appendix S1  Click here for additional data file
Genes (67): ACE2, ALDH1A1, ALDH3A1, ANGPTL4, B4GALT1, CA5A, CALCA, CCL15, CCL7, CD163, CD274, CD300LF, CD300LG, CD74, CDCP1, CLEC7A, COL4A1, CTSL, CXADR, CXCL10, CXCL8, DAG1, DDAH1, DLL1, DSC2, EDIL3, ENTPD2, EPHA2, FOSB, FSTL3, GZMB, HAO1, HAVCR2, HNMT, HTRA2, IGFBP1, IL12RB1, IL1R2, IL1RN, IL4R, KRT19, KYNU, LAIR1, MFGE8, NFATC3, NINJ1, PDCD1, PILRA, PLAUR, PLXNB1, PREB, RELT, SEMA4C, SIGLEC1, SIGLEC10, SIRPB1, SLAMF8, SPINK1, SPON2, SULT2A1, THBS2, TNFRSF10B, TNFRSF1B, TNFRSF6B, VAMP5, VCAM1, VSIG4

Column: BJH-198-729-s001.docx-2-Protein_Ln_pg_mL
Caption: mixed responders [MR], n = 2; and progressive disease/death [PD], n = 6; Table **S1**  Appendix S1  Click here for additional data file
Genes (6): CCL19, CCL7, CXCL10, KITLG, PON3, TNFRSF6B

Column: BJH-198-729-s001.docx-3-Protein
Caption: mixed responders [MR], n = 2; and progressive disease/death [PD], n = 6; Table **S1**  Appendix S1  Click here for additional data file
Genes (11): CCL19, CCL7, CXCL10, CXCL8, IL2RA, IL6, KITLG, PON3, REG3A, TNFRSF1A, TNFRSF6B
